Paper: PMC10559315 (part 4 of 7)
Source: Rummagene, which extracts columns of genes from supplementary tables. Genes are given as human symbols even where the study used another organism, and not in the table's order.

Column: NIHMS1928283-supplement-2.xls-Pred_Genes_Success_not_Resting-predicted_linked_genes
Caption: contained 161,800 ATAC features on average, including >200,000 unique peaks (Figures 1 and S1A-S1D; **Table S1**)
Genes (1482): SLC17A2 RGS13 KCNN3 IKZF2 AIM2 ATP6V1H MTHFD1L PAX5 CLIP4 PRF1 UNC13B SEMA4D PHLDA3 GPER1 FUT7 CCNB1 GLIS1 IL4 MMS22L GORASP2 EGR2 GABRA4 PIK3CG KLF14 SDCCAG8 DLX2 MTRES1 ALDH8A1 GTF3C5 GLDC GRIK3 CLEC20A FIBCD1 CROCC ACYP2 TCEA1 CYTH3 PDIK1L TPM2 NAALADL2 SUB1 UBE2D3 MTURN FCRL5 ISG15 ZSWIM6 NBPF12 IQSEC1 RNF144A LRRC8C PPIF ANKRD46 TBC1D14 ATAT1 TBC1D5 CD83 KCNQ3 CRB2 UBE2E3 PKHD1 IGF2BP3 PTP4A1 REPS1 GJA10 SFMBT2 VIM CDKN2B DIPK2A CEP120 FILIP1L ZDHHC2 BTG2 NR3C1 KDM3A PTPN7 OTUD1 ID2 POMGNT2 CUL1 FZD3 MYLK TMEM64 SNX9 RUNX3 TIPARP PPP1R3B ARHGAP22 TFG RANBP9 DCLK3 IRF2BP2 KDM4C DGAT1 ATOSB TNP1 GPD2 STK17B PRL MRPS18A RNGTT YARS1 MIA3 RERE EFHC1 RAPGEF5 KCTD18 NPY CERS6 RAP1GAP KCNS2 DDIT4 ASB1 FCGR3A LRIG2 TMEM17 MAP2 FEZ2 NEUROG2 CASP8 TARDBP MYBL1 SYT2 SLC25A13 NR3C2 PRKCQ NR1I2 VKORC1L1 LRRN1 SEMA6A PTTG1 CIBAR1 JARID2 AK4 SLC12A2 ICA1 MCFD2 UST RAP1A ITPRID2 EHD3 SLC16A14 SLC4A3 ITGA4 SORBS2 PEX14 RADIL COL12A1 TPRA1 SCRT1 SCN3A SMIM3 HACD2 PCMTD1 TMCO1 PROS1 TLR10 GABBR2 CPLX1 MDM4 GRAMD2B CYRIB GRHL2 CNNM4 FOCAD TMEM108 DIS3L2 COL25A1 RBMS1 ESR1 PPP1R14C ARID1B COQ2 RNF216 DUSP26 BMP3 STK10 LIMD1 P2RY1 UPF2 FDFT1 SDE2 PLN RNLS NOTCH1 MAN2A1 ADH7 DMRTA2 RIMS3 CCR4 PTCH1 RGS8 PRR7 ZNF827 SLC30A6 LAMC1 SPOCK1 XRN1 OLIG3 SYF2 RAPH1 ERO1B PDZRN3 IER3 RP1L1 CDKAL1 GYPA ADCY3 TEX51 ABCA1 DUSP1 KIF13A FAM194C SCYL3 AQP3 PDGFA ACSL6 AHR ARHGAP15 SMARCA5 PRKACG ATP6V0E2 PLCH1 DPP7 POPDC2 MUC20 E2F3 SPARC FOXO3 TP53INP1 PPM1B CCDC6 MUC12 KDM7A MTAP USP48 ACTA1 RPL29 ACOXL MAP3K4 SCAF8 MGLL ZMIZ1 WDSUB1 NUF2 SDK1 TFB1M NIPAL2 B3GALNT1 THADA SLC1A1 KLF9 ZC3H3 RNF19A MBOAT4 ODF1 OTULIN MGST2 ELOVL7 NAMPT SPIDR TMED7 ABCA12 SLC39A10 FABP5 TNFAIP3 AGFG2 SPTSSB COA1 RFC1 LACTB2 CISD1 MEST POU5F1B DKK1 RUNX1T1 INPP5D PEX5L MAP4K4 CHPF2 SCNN1D DNAJB5 STK39 CDK19 ODF2 H2BC26 LEP DHFR MRPL36 UBE2E1 CEMIP2 SLC7A11 SRSF10 MTRR IRF2 ANK2 SKAP2 SLC45A1 TRIM43 HACD4 HPCA THEMIS2 NEURL1B NECTIN3 SNX13 EPHA6 NR2C2 SLC60A2 PHYH SGIP1 LRRC26 NLRP3 GPRIN1 SYDE2 SLCO5A1 CCNY MAL KLLN EPHA2 UBXN10 PUM2 PACRGL ASAP1 CHST12 TINAGL1 RHBDD1 ARMC2 STXBP5L ZC3HAV1L H2BC21 TMEM200A RASGRF2 FKBP15 TUBB2B HEY2 RAP1GDS1 NUP210L TPM3 LHX6 TTC33 ARHGAP10 GIMAP8 ZNF438 UBE2D2 CREB1 ZMYND11 ARSB MLN SLC16A9 CLIC5 LRRC1 FBXO5 SIX3 TMEM63B SRGN DCUN1D1 SLC1A4 CRTAP FAM50B PPARGC1B PDE6D CDCA7 FILIP1 ZNF311 GYPC DST PPM1L ATXN1 H4C8 ADAMTS12 KMT2E FAM117B GOLGB1 RFTN1 NFKBIZ ATP1B1 OSTN ELOVL5 SENP7 ESYT2 PERM1 FER CCNA2 HERPUD2 CD34 TNIP3 LZTS1 CITED2 CYP1B1 AP3M2 PTPRN2 NFIL3 CALCRL GABPB2 SYNPO2L SLC39A8 MANEA THRAP3 SLC6A9 SLC25A4 SOX4 KIDINS220 NAT16 ZNF184 AOAH RHOH CLASP1 DOK3 ZBTB12 PLCL1 IFIT1B SCRN1 CLINT1 DLD TTC39A GPR146 CKAP2L DRC1 HK1 DDAH2 SLC25A31 MAP3K1 PHYKPL MKX HINT3 UGCG TRIB2 ESM1 RLF ANKRD1 ZMIZ2 DOCK10 CCNE2 EPC1 SLC16A1 CNIH3 NYAP1 MZT2A MSL2 FRMD3 IPCEF1 DMAC1 GMPR ANLN SUCNR1 SATB2 BMI1 ADAP1 PPP2R5A NT5DC1 HSPB1 TYW3 TMCO2 JADE1 CD2AP ZEB2 RPS6KA2 TRAK1 CTNNB1 OXER1 OR2A4 EVA1B JAK2 ELAPOR2 TOMM20 SCD5 IFIT1 SLC6A17 ZNF746 GPR137B RABGAP1L H4C11 HSD17B3 TMEM181 SEMA4C CRIM1 PLXNA1 PTGES2 STIM2 SERPINI1 DLX6 TXN LONRF1 DOCK2 LAMP3 CCR2 SLC7A14 NMUR1 ST6GAL1 HS1BP3 ZBTB9 SPP2 MOCS1 OXNAD1 RBPMS STX6 NPTX2 IL1R1 CXCL14 PPARGC1A XRCC5 NPM1 POU5F1 SIL1 HINT1 SLFNL1 GRIN1 SLCO4C1 XPO7 TTLL4 ATP10D CNTNAP2 GBP3 DMRT3 TMEM51 ARHGEF3 CBR4 TNFRSF8 LANCL2 MASTL SLC9A9 ATP1A4 KLHL6 FLOT1 NAV1 POM121 SACM1L FNDC3B IL23R MAPK15 DDX59 CDV3 ZNF622 MAP3K5 GFI1 PLXNA2 FGR GALNTL6 GUSB CXCR4 RPS12 PRG4 LIX1 IL13 PTPA GRM8 TMEM37 HSPA4L SLC25A46 LXN OLFML2B LAMC2 DEPDC1 SLC25A37 RALYL LRRC53 SGMS1 YWHAZ GPR25 ZFP36L2 RNF44 TP73 LRRC70 AKIRIN2 EFNA5 MYO10 PLEK CLDN22 GATA3 EPHB1 IL18R1 NPPC EVA1A KDELR2 GTF2H5 INTS10 IGFBP7 KANK4 CSMD3 SYNCRIP CYP26A1 CPOX ZNF696 PALD1 HMCN2 FREM3 SH3BP5L SEMA3D H2BC13 FAM241A ART3 JAK1 TRIB1 ANKRD28 TRPA1 MTPN ZNF648 RPS6KC1 ST7 ARHGAP24 AHI1 ZNF366 C1orf174 ARRDC3 RBMS3 CPVL PNMA2 TET3 CDK6 REG3G RREB1 KAT6A LZTFL1 ZNF436 MAP4K3 TNC TRAF2 ACTL6A ARL4A RPL9 CYP26C1 SERPINB9 SAP30L GP9 GAB1 ARMC9 FNIP2 MLLT3 PLSCR1 AGTR1 GTF3C6 RUFY4 BEND6 KLF17 ABRA CA8 RGL2 RYK EXT1 RHEB RNF4 GNAQ DBI DUSP22 FIS1 HMGCS2 PPP1R12B SSBP3 ARHGAP26 TPK1 FCN2 TMEM236 CUTA PDCD1LG2 CHD7 TRMT9B ACTR2 AZIN2 LCA5 SYTL3 SLC31A2 CWC27 TGFBR3 SLC71A1 ATP5MC3 ARHGEF28 TRIM39 CCK POU4F2 TMEM131 DISC1 SFXN1 ANKIB1 CD180 MKLN1 AZIN1 TNKS RRAGC EPHB2 NKAIN1 NFE2L3 IL17F FOXC1 MAPK13 SLC16A10 CENPW ECHDC3 TMEM248 HACD1 VCAN MAN1A1 SPATA3 GOLM1 TNFRSF14 GNB1 TRABD2A TRPS1 GJA4 SV2C DTHD1 STK17A MYOM2 STAT4 HTR1F NIPAL1 LPAR3 SORBS1 TARBP1 AP3M1 CHRNA9 SNAP47 NBAS LYRM4 TMEM242 COL16A1 CAB39 DNMT3A RCC1 DMRT1 NCOA7 TAS1R3 GADD45G IL17A TAF12 CCL27 HMGN3 LSM6 NAF1 YPEL5 CDYL C2orf42 SCAP DCSTAMP LSG1 CUL3 KLF6 PHF19 SPRED2 FNBP1L PLXDC2 IL19 CMPK2 POU3F1 NET1 TPRG1 TSPAN14 FAM185A PARM1 CD28 CCNL1 MTREX KIAA0319L NASP CAPN10 KRABD3 VARS1 HEG1 KCMF1 USP46 FRMD4B MTDH ZNF596 CLNK BLTP3A LIMS1 FASLG NEU4 SLC30A5 ITGB8 ATP2B4 SPINK2 WDR41 TRIM27 CACYBP AHRR PMF1-BGLAP RASSF6 MBNL1 GALNT14 UCHL5 ACSL3 XCR1 HMCN1 ELL2 S1PR1 GALNT17 EIF2D SDC1 NCALD MRAS MED27 GRM4 WNT16 PDP1 TREML2 SUSD3 GUCY1B1 CD164 ST3GAL1 MACIR GHRHR MAML1 UBAP2 TJP2 VPS13B NOAZFP ADRB2 C6orf89 YWHAQ CD47 LGALS8 VWA3B PLCL2 PDE7A SLC22A3 TMEM174 KLHL29 NCOA1 GFOD1 EGFL7 CRYBG1 PTAFR CCR5 CAMKMT ICOS PTTG2 DCAF17 INHBB ST3GAL5 HNRNPA3 PDCD6IP CCR9 TRRAP ZNRF2 NUGGC TNS1 HNRNPA0 IPPK SVIL GRIA1 STAM2 ZNF80 PRDM1 STC2 H1-5 PDLIM1 ZNF250 RHOB FAM161A FAM133B SYNGAP1 ITGB5 RASAL2 LIPH SNTB1 CCL24 IL12B CH25H HNRNPLL TEKT2 CPEB4 NFIA HSPG2 CBLB NSL1 STAMBP HSD17B4 ARC RPIA TSLIG1 CD2 ZFAND5 MAP1B HIVEP2 KCNK5 EXOC2 TMEM127 INTS7 ZBTB10 TMEM163 CHN2 CPEB3 MUTYH MUSK IER5 PDZK1IP1 PARL PNO1 MAP3K7 ID3 PDGFRA NSUN7 RPE65 CCDC80 INPP4A MSGN1 STX11 MKRN2 PCSK1 SPRY1 SMCO1 PRTFDC1 MAN1C1 GPR15 ARAP2 BMP2K JUN TERT SERPINB6 WDR27 PLEKHF2 CPLANE1 MACF1 FAM167A STEAP1B SAMD11 SPCS3 REPIN1 TSNARE1 RASGRP3 EBF1 DIPK1A MAP3K13 CARTPT XKR6 MAP3K20 BHLHE40 LRRN3 UMPS FRMD4A CYTIP ZBTB7B PFKP GBP6 ADAM32 GCNT1 SPON2 ACTB WNT10A PARP8 LRIG1 PLG TLR3 DAZL TGFBR1 CELSR3 ENC1 ST6GALNAC3 S100A10 GHITM B4GALT4 NME7 OTOS EIF2AK3 SPRY4 SELENOP SLC2A5 TKT RXRA SMG5 UTP11 FGL2 TOR4A DHX15 HMGN2 CDCA7L CACHD1 ERMP1 ASAH2 HDLBP QRFP SUN1 ZDHHC21 PLEKHB2 DTNB POGZ TRAPPC12 MMRN1 MXD3 KIF21B NCAPG2 PXDNL WFS1 OGFRL1 TANC1 HBS1L CCDC112 RNF38 ITPR1 MEF2D CASP6 COL4A4 TET2 ACOT7 PPARG WRAP73 MAP3K21 MACC1 MTMR14 RHOQ TXLNA DHRS3 PTGS2 HDDC2 FARS2 DLG1 LARS2 TCF7 SOS1 RAPGEF1 AFAP1 ADAM15 GPR35 SESN2 GLRX CPLX2 ADGRG6 LIN54 EXOC8 COA6 GATAD2B TYW1 EFCAB9 DNER BATF3 GMDS WAC TAF1B AKT3 RAPGEF2 CFAP221 PSIP1 CYP4V2 JMJD1C RC3H1 SATB1 LGSN MCCC1 CXCL10 TNFRSF10A NAA15 RCOR3 BOK SLA EEPD1 GPATCH2 STAM IL20RA PPIL4 CSRNP1 PPP3CC LMO4 SAR1A TSPAN5 VLDLR PRELID2 CACNA1D C5orf15 H2BC14 FLNB CAMK2D ATP13A2 OTOF EYA3 CXCR6 NRARP DTL MAS1 SH3BP5 BARD1 KNCN ALLC SUCLG2 PRSS48 SH3RF3 DOP1A RAB10 NT5C1A PIK3R1 HADH SNCG DDI2 LMNB1 MLLT10 TASOR EPS8L3 NOA1 CIMIP2C ARPC1B GPR160 NR5A2 ILRUN EZH2 MYLK4 CRH SEMA4A TRAF3IP3 SMARCA2 SRGAP3 PKD1L1 FLVCR1 NKX3-2 NAT2 DENND3 EGF NAB1 STRN NCKAP1 FAM3D OSTM1 DNAJB12 MOGAT1 ETV5 RUNX2 FGFBP2 ADCK5 PEX2 CD1D EXD3 BLVRA GATB HNRNPA2B1 KIF1B B3GNT5 TNXB LRP2BP USP53 ATP8A1 GPX5 CEP44 TMEM268 FSD1L RRM2B LIMK1 ABI1 ASF1A SSR3 FCN1 HGD INSIG1 AK5 HLA-B NRN1 NSG1 SLC44A1 DIP2C RIMS2 FRRS1 RUBCN TRIM26 APBB2 GBE1 APTX LRP1B AGO2 ATP6V1G3 RPP38 CAPN8 SASH1 MSX1 PSMG4 LRRC17 MEGF10 RASA1 ADGRB1 NSMF WWC1 CPQ IL10 KIF14 HS6ST1 BCL6 PPM1M CDC14A SH3RF1 HDAC4 MAML3 TMEM201 ZC3H15 NDC1 IL12RB2 SMLR1 PRMT6 WDFY1 CAPZB NEK6 KBTBD2 PRLR ATOH8 CEP135 ZFTRAF1 NBPF1 MCPH1 ERCC6L2 RIPK2 PDCD1 RHOBTB2 PHPT1 AOPEP MAST4 MOXD1 SMAP2 C1QL3 CHI3L2 ITPKB PTGDS MRPS2 INHBA BTN3A2 OXR1 OTP TNFSF18 IRF1 NUB1 MANBA CAMTA1 DAB2IP EXOC3 CHPF SUSD1 CASP8AP2 HPCAL1 UBQLN1 ABL1 TIGD1 LRRFIP1 NME6 SNAI2 CNIH4 ACTR3 TANK TOMM7 NIBAN2 PILRA HAO2 SOBP SMARCAL1 TXNDC5 BCL11A B3GNT2 KHDC1 IL6ST SNX30 CXCL8 PRKCE PDE4B MYO1G CDHR3 FBXW11 METTL2B SCAND3 SLC4A4 FAM20B KCNA2 TENT4A TRAF5 TRIO PDE12 AUTS2 LARP7 ENO1 CD38 F2R SELENON MRPS10 STARD3NL TLR4 HTT NOP58 TMEM106B GPX1 WDR26 ZNF704 CHRNB3 HABP4 HERC3 ADGRB3 ZEB1 MAP7D1 PITX2 CDC23 ACTL7B SEL1L3 SPTBN1 COA5 PIK3CB AFAP1L1 ELP3 CPEB2 TMEM140 TIMP4 SLC6A6 ARL5A PVRIG GSDMC FBH1 CCNH KAT6B C10orf105 SLC28A3 ENPEP PIP4K2A AMPD2 DCUN1D4 RAB44 PROK2 STAU2 ARFGEF1 ZC3HAV1 LY86 NSMCE2 KPNA1 SHB RGS3 ALPP TREML4 PHC3 IQGAP2 CUBN TMEM67 UNC80 PBRM1 HHIP TGFBI CD96 PSD3 RPA3 COPS8 ATP10B TMEM245 RPN1 TATDN2 ZNF782 GRID1 CUL2 AKR1E2 HMCES ENTR1 GML ADTRP DUSP2 CHST2 TAX1BP1 PROSER2 SYNJ2 ARL4C LTBP1 SNX24 B3GALNT2 ZBTB17 ARL6IP6 PNPLA1 GIMAP2 H3C12 TRIL KIAA0040 DGKG CDC42SE2 KCNQ5 TMEM161B SNRPC GRB10 XIRP2 BASP1 IFIT3 ATP8B2 DYNLT5 RIPOR2 SLAMF8 MTMR12 TBL1XR1 HTR5A PM20D2 OGDHL NEK2 SLC30A7 PRKDC EPC2 SERPINE1 OR2V2 NIBAN1 SMAD1 EPCAM ATP2B2 GABRR2 MGAT5 DNAJC12 PREP LIFR IL12A CTLA4 NFX1 CPNE4 TACC1 MYC HEBP2 KIF13B AGFG1 ITGA1 GPR55 BBX PLEKHA2 CEP43 SHH RFX3 BACH2 GAPVD1 STBD1 GSAP CR2 RASGEF1C HAVCR1 FBXW7 PSME4 MTHFD2 POC5 SPATA24 PTPN14 DNAJC1 UNC50 TOX BLK PTPRF BEND3 MYO7B TMSB10 ZNF487 RAB6C IGFBP2 FYN RYBP SARAF USP20 RARS1 KLHL27 MGARP KLRG2 HBP1 FAAH GOLIM4 FAM114A2 SH2D4A HES1 GET4 FBXO42 ANGPTL3 DAPP1 ADAM2 STRIP2 BMPER MIGA1 RNF223 UTRN AFF1 PLSCR2 MICALL2 DCAF12 APOBEC4 ZNF608 OXTR ZNF12 BHLHA15 SLC35F5 NABP1 ZNF695 HOMER1 PFN4 MEF2C TMEM130 UCK2 CTBS PANK3 P2RY14 MREG ZFAT OSBPL3 ADSS2 GHSR CREB5 IRF4 IKBKE SORBS3 TRIM71

Column: NIHMS1928283-supplement-3.xls-1241_Naive_8_--DAP-linked_genes
Caption: cluster-resolved DAPs, cis-linked genes, and GO enrichment from DAP-linked gene predictions are provided in **supplemental information**
Genes (133): TRPV3 PRDM10 FLYWCH1 NEK6 H2AC25 ATP8B1 S1PR1 CXCR6 ID2 TBXAS1 KLF6 HIC1 RIN1 LMTK3 MTA2 H3C12 CD44 ASMT SCARB1 CAPN10 ZNF250 SORL1 KIF21A SLC38A8 RUNX3 GTSF1L UBE2G1 GPX4 TMEM154 SOX4 IGSF6 CRYBG1 SGCD CCDC88B SOX12 TM9SF2 RORA GALNT2 CHI3L2 CDC42EP5 LDLR LITAFD ZBTB17 EFHC1 NECTIN2 CELF5 SLC19A1 TLE3 KSR1 CHMP6 GRIN1 CCL25 TNFSF9 KLK4 RYR1 ECHDC3 ODF1 FABP5 GNG7 AKAP13 CD248 RPS16 KCNK7 F2RL3 ZDHHC19 MAPKAP1 SLC22A31 UBASH3A EPCAM MAP4K1 PTTG2 TMEM37 MGLL CLXN STAB2 BHLHE40 SEC14L5 ETS1 KLF14 DOK3 ELAVL3 EEIG1 UPF2 ZFYVE28 PPARGC1B ZNF395 NFE2L3 USP12 GPR20 IL2RB KLHL29 CCL3 NEO1 TFAP2A AIM2 LDLRAD2 PROS1 STK10 GPR137B LGALSL PTGIS CDON PKD1L1 PLAUR MGARP RAI1 ANKRD9 CFD CORO7 IGSF9B PPAN ZBTB1 SCNN1G CELSR3 PKM SLC43A3 TUBGCP5 GMPR VPS9D1 COTL1 PTTG1 ATXN1 EGR4 TRIB1 MYO9B KLK1 PLEKHA3 DUSP2 POPDC2 SYTL3 CD5 CARS1 CDH1

Column: NIHMS1928283-supplement-3.xls-1241_Memory_3_--DAP-linked_genes
Caption: cluster-resolved DAPs, cis-linked genes, and GO enrichment from DAP-linked gene predictions are provided in **supplemental information**
Genes (31): CELF5 CTBP2 KLHL6 TLCD2 SLC38A8 MAPK13 EXOC3 ZMYND11 EPCAM FBXL19 S1PR1 PRDM10 PCMTD2 NFE2L3 C1orf174 ID2 HIC1 LMTK3 IGSF6 GRIN1 LDLR CHI3L2 CXCR6 DDAH2 CLEC11A CD300LB CD248 BHLHE23 ZBTB1 RGS3 CCR7

Column: NIHMS1928283-supplement-3.xls-1241_Hyperprolif_6-DAP-linked_genes
Caption: cluster-resolved DAPs, cis-linked genes, and GO enrichment from DAP-linked gene predictions are provided in **supplemental information**
Genes (1398): KIFAP3 MAN2C1 ANKZF1 MSN CELF2 FOCAD DCAF12 KCNRG PTGES2 SLC43A3 TLCD2 ERCC1 SUB1 H2BC13 TSHR PSAT1 DNAAF3 GPN3 DHCR24 ZNF292 GMDS BAK1 SBNO1 RBPJ PDZD2 ENTPD7 SLC30A6 AAK1 H4C6 RAB44 DENND1A FRMD4A MGAT3 BOD1L2 SLC6A6 GABRR2 TNFRSF11A LY86 FBXO43 STIL NR1H2 CENPE POLA1 ATIC UBXN2B MED10 MSH6 HMGN2 SCNN1B MNS1 FBXO42 HOXD10 PARN MRPL36 FSD2 EPB41L4B RCBTB2 ABCC4 TOMM20 SCLY ZNF627 CPOX NUB1 TMED10 CDKN1B WASF1 ARHGAP23 CLUL1 TMCO1 SNAI2 ZNF829 CD28 MRM1 MLLT3 PLAUR WTAP ARID3A ADNP2 IL17C EGF SPAG16 AGRN TNNI3 SSTR3 SGMS1 ASCC3 CTLA4 SLC39A4 PPFIA3 ANXA5 XCR1 NUFIP1 INPP5A TANGO2 RPA3 HKDC1 CYP26A1 AGTR2 FBH1 JDP2 AOPEP SLFNL1 ZNF575 RGL2 JRKL GTF3C6 MAD2L1 CPEB2 NPTN DOP1A SIPA1L3 HERPUD2 MSI2 GOLM2 EGR3 PABPC1L TMA16 GCC1 BPNT2 EML2 PDE4B SRR DOK1 TMEM87B LTBP4 PKD1L1 TBC1D17 CAMK1D CYB5R3 SLFN5 TASOR2 SLC20A2 KDM7A RPN1 CASP7 TRIM59 LY6E SPRY4 SRMS UHRF2 SEC24A FUBP3 COX10 PDE4A H2AC17 SF3A1 FNIP2 SEL1L UMODL1 DELE1 TMEM250 GATA3 PKD2 LIM2 DYRK3 DLX2 PRKACA DLGAP5 FBXL19 ABITRAM MMD ADRB1 PKM NUCB2 UBE2G1 PREP CRYBA4 MCRIP1 KLF14 NCK2 DKKL1 FAM90A26 PROS1 GATM KRT8 SPIDR MAPKBP1 PTH1R SERPIND1 SMIM15 ECE1 LRRC28 INO80 STAT6 TMEM214 GMPR GRAMD1C ZNF800 RHEBL1 WWP2 ZBTB2 RNF216 TP73 MKRN2 PPARGC1B ZFAT CCR7 CELSR3 LRP3 MRTFB PSME2 IDI1 CCDC9 GAS2L1 GRID1 OSBPL11 LPCAT1 H1-5 MCUB ANKH SIN3A PLD2 ASMTL XRN2 RADIL SPACA1 DMXL2 SETX RNF157 CAPN10 APPL1 VEZF1 ASMT MGLL PTK6 TMEM68 LONRF1 NUDT8 MRE11 MYH9 MUC12 ELK4 PDCD11 DAAM1 CHRNA9 CRADD NFIB METTL21A HMCES MAP2K1 NMRAL1 HES1 MACIR CCDC88B TUT7 SYAP1 ANXA11 PHF20L1 NSG1 SLC41A3 DNAJC9 POLDIP3 NAP1L1 STAT1 RUBCN ERVMER34-1 P2RY8 SH3BP5 IL12B MGRN1 SLC15A4 TPRKB ZNF442 ZPBP2 HENMT1 POU4F2 EPC2 M6PR LSR TNFRSF19 H4C8 TOM1 LTN1 GTPBP6 SH2B3 PRR5 GPR25 TRMT9B TMEM37 BHLHE40 ZDHHC4 FUS CPEB4 TUBGCP5 COMP IRF2 ITGB8 EHBP1 DDOST PSD4 TMEM192 DISP3 SERPINB1 TMEM121 SH2B2 CYRIB HSPBP1 SYNE1 CTNNA3 SLC67A1 COQ9 PRKRA MDN1 ZCCHC2 KIFBP ALLC PIDD1 FSTL3 TRIQK HJURP DTD1 POGLUT2 ANAPC4 AZI2 E2F1 PI4KA CDON ITGA4 KLHDC4 MTHFD1 NEIL3 PTGIS CENPB SPC24 UBAP1 BAZ2A RYR1 CCDC88A H3C12 SDCCAG8 TMEM52 SEPHS2 CEP112 ARHGAP26 CNOT7 LGALS1 ZCCHC3 CLINT1 WEE1 MTA2 MAD2L2 CEP128 DOCK7 KCNN3 GALNT2 KLHL26 LGMN PLCXD2 VMP1 NUF2 WBP2 SUN1 MPND FTO NDUFAF3 MAGI3 IRF1 SORL1 VAV1 FLOT2 NES PLAGL2 PLK1 ZNF646 CHPF GIN1 FAR1 GPHN TMEM63B EVX2 GPSM3 ZDHHC14 RFC3 PON2 SERTAD2 LCORL RRAGB ZNF608 PROK2 MTHFD2 ARHGAP33 MNAT1 IFT88 ZBTB33 ELF2 ZNF695 ENO1 GMPPB B3GALT4 ASAH2 PRPH DPF3 MTPN IL2RB SPON2 HNRNPF MINDY4 RAB43 CCT6A AP1S1 ATP6V1H NCOR2 CCNL1 GAPDH EPCAM NAV2 ATXN7L1 HTT CELF5 RNF4 DHRS3 CD83 F2R CHRNA5 GCAT LMAN1 CALHM3 TNFRSF13B TNFRSF10A LNPK SRSF2 GPR137B SPCS3 MKI67 PTCH1 KMT5A KCNC3 VWCE KAT6B UST NPHP4 STOM BCL10 ODF1 GOLPH3 SUSD6 CASP8 SUCLG2 KMT2B IGSF6 CFAP43 CD320 SYTL3 EFL1 SAP30L PAQR4 ELAVL3 ZNF367 PRDM1 TRADD VCPKMT BARD1 DHRS7B EIF3A CDC25B ZNF410 APC SMAD2 KLF9 IRF2BP2 KREMEN1 ERH SS18 TRIM25 TNFSF9 CDC7 CD300LB ASB2 KIF1A TUBB3 VCX3A KLHL6 SCARB2 SERBP1 UBC TM7SF3 POU3F4 TMEM14A HERPUD1 KCNK7 UBE2C OLIG1 MTSS1 IL10 ARHGEF3 PLSCR1 CXCR6 LGR4 SLA MYB FADS1 GTSF1L CEP55 ZSCAN20 SLC19A1 RNF32 LDLR CDC42BPG SUPT3H CASP6 DMPK MUC17 IFNAR2 ID2 BATF3 MAP2K6 MYADM ZNF101 H2BC21 EFCAB9 ENY2 RUNX1 MFAP5 ARMC9 PCK2 HSPH1 MYO1G MTMR10 DHTKD1 TSC22D4 UBE3A RFC2 ZNF888 TLE6 RHEB TMEM106A NT5E TMEM268 NSMF DPF1 GPR180 MCTP2 RCOR1 SAMM50 GSK3B IL15RA BHLHE23 VPS9D1 BFSP2 ANKRD9 HACL1 GUCY2F NFE2L3 SLC25A37 PDF ABR INTS7 RNF138 SEH1L ZNF746 SND1 PARPBP CBX3 NIPAL2 KLHDC9 LRRFIP2 CBFA2T3 HSFX4 XPO6 TMEM135 TNP1 LMTK3 GNGT2 MOSPD3 ZBP1 WDR18 SPATA13 NCOA4 RPN2 VEGFA SPATS2 NINJ2 ERCC4 SARAF B4GALT5 RDH11 HSPA2 ERCC6L2 MYH10 RPLP1 STARD5 MICALL2 SIAH1 REXO1 ANTKMT DNAJB12 RANBP2 GLIS2 H1-2 DDHD1 SLC7A11 RNF122 ZCCHC14 HNRNPD CYP46A1 PLXNB2 SP1 POLI NCAPH CFD MGST3 EGFR CPN2 STMN1 MKX BRMS1L EHF PCMTD1 GFI1 MACROH2A1 SCD TMEM187 PPFIA4 KLF6 MAP4 GPR15 TPCN1 PIK3R1 FOXN3 B4GALT2 ZBED11 MXD3 PTMS TIAM1 H2BC9 RYBP AGFG2 AK4 ANK2 NPTX2 PNPLA8 LMNB1 PPP1R21 ANO10 INSIG2 PLAAT2 LAMP3 PRKCQ PLPPR2 CHAF1B E2F7 ADGRD1 AGTR1 ITGAV E2F8 COTL1 LITAFD HOXD11 SEC61B FILIP1L SLC22A31 S1PR1 MEX3B BLM RALA CDCA7L H2AC4 PXK STAM2 BMI1 DNAH7 PIF1 SLC12A8 RGCC SACK1D CUX1 OXER1 UGGT1 KIF18B CNPY3 HYLS1 C2CD3 FNBP1L SMPD1 BUB3 MAPK13 SMCO4 FNDC3B KBTBD2 INPP5F SLC10A7 TPCN2 SNTB1 QDPR PARVB FAM76B PIBF1 TFDP1 GMPS DDX39A CDK10 MAN2A2 ADORA2B HNRNPL FLI1 NEDD4 CBX4 COLGALT1 TET3 ASNS ANKRD46 CAST TNFSF14 PDXK LYPD3 CHEK1 KCNMB4 TET2 H2AC11 GPCPD1 POMC EBF1 MAML2 PLPP2 STRN3 KDM3A CEBPB LRP10 NRROS FOXO6 TNFRSF17 ZFHX3 DARS2 ZBTB10 STMP1 EPS8L1 DDIT4 THAP4 TNFSF11 ZNF446 INO80E SHH PAN3 CYREN ABCG1 ASH2L HMG20B QPRT HSPA4L NBAS CTBP2 HIP1 ATXN1 TLNRD1 ARL4A H1-3 CRTAP MYL12A TSPOAP1 H3C3 H2AC6 CLIP2 GNA15 CD70 HOXD12 FBXL14 EFCAB7 RUNX3 ZNF687 KLK1 SRF KIAA1958 PRKCI TPGS1 TUBA8 BRCA2 BIVM-ERCC5 IPO13 NRARP IKBKB HHEX GRIN1 LRRC20 CCL3 APLP1 GCM1 CD19 ILRUN CALU H2AC21 C17orf78 DNMT3A NCKAP1 SLC46A3 STARD3NL MICAL2 VIM DDX59 ABHD18 CORO1C PRMT2IP RSRC1 DDX1 CDK13 IL40 PHLDA1 SPDYA PLTP PALM PPIL3 PLXDC2 NUBP1 UBP1 CHAC1 UHRF1 PPCDC TECPR1 GNG8 HACD4 TRIM11 ADM PDCD6IP ECHDC3 H3C2 DUSP22 SRC CD38 SFXN1 CCL25 ENOSF1 STAT4 PRKACB C5orf15 SYPL1 PIMREG RRM2 RBL2 HIVEP2 TTK GALNT18 DNAJC5B CDH15 H4C13 DNMBP CMPK2 CARD19 RHCG PDE3B C5orf22 NOL4L QRFP PRDM10 AMFR APPL2 CENPW LIPH DNAJC3 PTTG1 TMEM60 DDX60 PDZRN3 FNDC11 ELAVL1 AHDC1 SCARB1 TBC1D1 DYNLRB2 VOPP1 CDC20 LRRC3 EEIG1 OXR1 HS3ST3B1 SLC38A8 UBFD1 CORO7 CRNN BAIAP2L1 MTSS2 CDCA7 ZNF76 H3C8 COPB2 VKORC1L1 PPM1M SEC14L5 CHAMP1 TERT YKT6 CDC42EP4 TSEN15 ALAD MSX1 PTPN18 ARRDC3 SIRAL2 JAG1 ABCA1 SCUBE2 H3C10 PITPNM2 NIFK HSP90B1 DEPDC1 ISG20 HIC1 MATN1 OSGIN2 RNLS GPR174 LRRC32 TDRP STK10 C1orf174 SREBF1 HNRNPLL TP53I11 ZFYVE28 ST3GAL5 LMO4 CCT2 IKZF2 S1PR2 ZNF282 SEMA4D CMSS1 DCLRE1C CATSPERG ANLN SMURF1 GON7 NEURL4 RAP1GAP2 SYNCRIP ANKRD10 ARPC1B OR5B21 NRTN STYX ZFP64 GNAS RPL39 DPH7 PTAFR SLC25A46 HP1BP3 CCDC88C TOMM40 CNDP2 GIPR RGS3 SEMA4A PPIF TFAP2A H2AC8 GRPR PLEKHH3 CIBAR2 TM2D2 RPL27A INPP4A CTR9 LRRC8E ERP29 CPLX3 ARID3B FLYWCH1 ARID5A EMID1 CEP70 FGR SETD5 LRIG1 C1QL1 FZD1 MGAT5 KIF14 ACOT7 GRHPR NT5DC1 TK1 HSD11B1L TM9SF2 GPR4 PRC1 FAM111B FOXK2 UACA HMGB3 MEF2B KREMEN2 RASSF3 PVALEF ACTR3 PTPA H2BC14 NEURL1 TNFSF10 ZWINT VARS1 BICRA LIMS1 PTTG2 MCM2 JADE1 SLC27A5 TMEM130 UBXN4 PPP2CB ACSL6 KLLN PPP2R5E MELTF CEP78 PANX1 KATNAL2 RAB35 PRMT9 ZBTB6 WASL ASB3 STK3 ZNF846 FAM3D TFDP2 YEATS4 RXRA MSANTD4 MAMSTR CIC NSUN3 AP5M1 DCUN1D3 IQGAP2 WBP4 PDGFA ARL4C ZFAND5 PRR12 CERS6 SMC5 PM20D2 MELK SCLT1 RHOQ H4C1 MDH2 BMPR2 SPRED2 SAXO6 EMC2 TPD52 RAB4B MYBL2 NR2C2 ZBTB37 GPR146 TMEM123 PTP4A3 MYC KRIT1 ACTL6A KLK4 PTGR3 CSRP1 GOLIM4 SKI HDAC4 ASPM B3GNT2 TOX2 FMNL3 NEMP2 SERPINB6 ADAM17 BRD9 AMPD2 ZNF778 AMZ1 GRPEL2 DPP3 NANOS1 REXO4 SBF1 MAPK15 PHF19 ZNF678 ARF5 HELLS MAP3K20 TMBIM6 GINS4 ZNF316 ZDHHC13 GPR68 MRPS18A PLEKHF1 DNLZ GCNT2 ETS1 PTDSS1 ZC3H12C CTNNAL1 H4C2 ATP8B3 IMPA2 CGAS GRK5 ZSWIM6 KPNB1 ARPC5L DIAPH3 HINT1 ASPH PAM DMC1 SLC2A5 ACSL1 MAST4 L3MBTL1 MTRF1L TIPIN SOX9 ZNF436 LRRC27 H2AC12 PUDP MFSD6 POLE ATF3 SIX5 FMN1 HSD17B12 HIF1A NEK2 UCHL5 DDAH2 FZD5 ARMC7 HOXD13 SYT5 DCDC2 SLC32A1 METTL17 SLC25A40 DHX58 SSBP4 KDM6A ZMYND11 SPTSSA MTHFD1L TMEM243 RRP7A CARS1 SMTN AXIN1 RAB27A RNASEH2B MAN1C1 EXOSC4 MND1 ACVR1B STIM1 TOR3A SOX4 SHCBP1 SNTA1 ITGBL1 DUSP16 MTCL2 DPYD FAM135A TCEA1 PPP2R5C EXOC3 ANXA13 MGARP GCFC2 PLEKHA7 STAMBPL1 ACAP2 RNF168 GJA3 CXXC1 REEP3 GSE1 WNT10A ECT2 ABL1 PIM1 CREM CDK1 MNT PCSK6 EPOR NCOA2 ZCRB1 DZIP3 PLEKHA1 LSS CTDSP1 H3C7 AZIN1 CCNA2 CFAP58 GOT1 RAB39A ABCA3 FANCA DUSP2 KLHL29 MX1 FHIP1B INSR PBX3 CABLES1 PLA2G6 SAMD4A SLF1 PXN DGCR8 KANK2 SPC25 EID1 ATPAF1 SCAMP2 MYLIP NUCKS1 NRBP2 POLK DPY19L3 TRIM35 SCN4A CD27 DEPDC1B CLDND2 C11orf91 SELENOS PLXNA1 NREP ENTPD1 PCBP3 MIF CCDC38 TRIOBP ICA1 LXN PCDHGC5 CSPG4 CENPF MSL3 ZNF823 BAIAP3 RPIA ATAD1 PRKX SMPD3 EED TTYH3 ATR GDAP2 FBXW7 POC1A NECTIN2 DENND4C H2AC16 COG6 MAFA MAPKAP1 UBE2Z SKA3 KSR1 PNPLA4 RRM2B LNX2 C2orf69 CHMP6 SEMA7A ZEB1 TXN TNFRSF8 HPF1 PRAG1 DYNLT1 MACC1 ZBTB1 EEF2K STK38L CHI3L2 ETS2 SNX22 GCNT1 SLC26A6 ARHGAP42 PRPSAP2 TRIB1 TRIB2 SLCO4C1 TARS1 CPAP KYAT1 INSIG1 FICD DMRT1 DHPS TECPR2 BID PCMTD2 ANTXRL FBXL4 H2AZ1 IQSEC1 FLVCR1 GPR157 FBXO46 SHKBP1 ST3GAL4 GADD45A LAP3 SIVA1 SH3RF3 E2F3 ALCAM MAP3K13 KCTD12 EZH2 CPM TENT5C SASH3 NMRK1 GARIN3 RAB21 PTGER4 NMUR1 FADS2 NANOS3 HEY2 GRK6 RELL1 PRELID2 AVL9 NUDT15 CNTRL ZBTB7B BRF1 PRM1 SLC25A1 TXNDC5 TIMM50 IER2 GINM1 ICAM5 CBX8 STARD4 UBE2E3 MYBL1 CD248 EGR1 FGF14 CLSPN SGO2 USP12 BBC3 RNF152 SLC35E1 GALNT6 PNPLA2 MAP3K9 MCM10 ACYP2 MMAB NET1 RAB11B PAK1 ITGAE FOXP4 MRC2 EVI5L CRYBG1 ZSCAN10 TP53INP1 RDH14 H2BC5 GNG7 RIN1 CCND2 CENPX CUBN HDAC10 HS1BP3 SLC7A1 DMTF1 CAMTA1 FOXD2 STK24 TREX1 FHOD1 FARS2 CYP2R1 CLEC11A TMEM45A AACS SPRY2 DUS3L SAC3D1 YBX2 ADAP1 MTX2

Column: NIHMS1928283-supplement-3.xls-1241_Hyperprolif_6_--DAP-linked_genes
Caption: cluster-resolved DAPs, cis-linked genes, and GO enrichment from DAP-linked gene predictions are provided in **supplemental information**
Genes (8): RCAN3 NUAK2 HHEX ADAMDEC1 IQSEC1 EVI5 CMIP KLF3

Column: NIHMS1928283-supplement-3.xls-1241_Naive_Activation_1-DAP-linked_genes
Caption: cluster-resolved DAPs, cis-linked genes, and GO enrichment from DAP-linked gene predictions are provided in **supplemental information**
Genes (36): ANKRD50 TRIQK NPTX2 L3MBTL4 FOS PCDH9 FOCAD TMBIM6 PRDM10 ZNF667 MGST2 S1PR1 PLXDC2 TRMT9B ZNF471 CLEC11A SH3RF3 FNBP1L LRRC27 PTPN13 MTSS2 SLC38A8 IRX5 SSUH2 LMTK3 GUCY1B1 GATA3 UBASH3B OXR1 ANKRD30A PNMA2 PDZRN3 EMID1 EXOC3 ARHGAP32 CD248

Column: NIHMS1928283-supplement-3.xls-1241_Naive_Activation_1_--DAP-linked_genes
Caption: cluster-resolved DAPs, cis-linked genes, and GO enrichment from DAP-linked gene predictions are provided in **supplemental information**
Genes (929): CAPZB DBP CEP120 KDM6B ARID4A TTC7A RPRD2 ARL2 ASF1B TNFSF9 TLE3 NDFIP1 USP31 HAUS8 GRK5 SLC60A2 LRRC37A PAGR1 PACS1 SIRT3 WBP2NL ADK SMDT1 SACS CDC42BPB CYLD SEC16A ADAMTS7 TNFRSF13B MAP3K1 SYPL1 HYAL3 NTAQ1 XPC WBP1 ZSWIM6 BMP8A SYS1 CCDC110 KLF11 ABR ZNF497 CHD9 EZH1 EEPD1 RALGPS2 SYCP3 PHLPP1 LRRFIP1 GNAZ TENT4A DOP1B LRRK2 CREB1 HTT PITPNM1 UBE2Q1 ATG16L2 BACH1 TOM1 MRPL34 USPL1 CCAR2 TXNDC16 CD37 KPNA2 PAXX GARNL3 SHF RCAN3 KIAA0319 SKIL VPS13A MKLN1 MAN1B1 MEX3C FXYD2 AKT2 TENT4B HAPSTR1 SKAP2 SLC5A3 NHERF1 DERL3 BRSK2 MAP3K14 ANKRD44 TMEM65 TSPAN5 MAP4K1 TUBB2A PIAS4 SFR1 PPP2R1A KLF2 TMEM39A TGM3 ERVMER34-1 TSLIG3A REV1 GPX4 BPHL STIP1 EML5 PKDCC TNFAIP3 OXSR1 RTN4 GNA13 HNRNPL CPQ SP4 AXIN1 MAN1C1 ZNF341 MAP3K2 DRAP1 U2AF2 TOB1 TDRD7 FXR1 AP1S3 UVRAG MAPKAPK3 SLC25A24 XTBD1 CYBA SLC2A1 CFAP418 TAF8 CSTF1 MBD5 PXDC1 PPP1R18 PPM1B ACTR5 OSBP RAD52 CLIC4 ZNF25 EIF5A IQSEC1 PABPN1 GLRX5 EVI5 NRXN2 CBLB STAG1 LMLN SMARCB1 CARS1 ARF6 SMARCA4 RAB11FIP4 PARK7 HDAC7 ARMC5 MIDN ATOSB MSH6 HIVEP1 PLEKHA3 NFE2L3 CARS2 USP5 TRAPPC6A RNF7 CIC LRIG1 FGFRL1 KCNC4 CDK2AP2 RNF223 GPER1 CAMSAP1 ARHGAP21 PARP6 PRR14 ANTXR2 ALOX5AP QSOX2 CLPTM1L MYO5A SARAF TMEM141 PWWP2A TBC1D2B TBC1D2 NDRG1 VMAC RASGEF1B MYORG ELL ERF CDV3 PLEKHB1 SIPA1 CACFD1 HACD2 SLC38A2 SH2D3C ARFGAP2 SELENOM PPA1 SPAG7 TIGD2 TSC22D1 JUNB BORCS8 MTMR12 HHAT ZFP41 GPT2 CBX7 H3-3A WDTC1 HES1 RAB1A PRSS8 TMED7-TICAM2 ZC3H12D THAP5 AREG ESYT2 FEM1A PHF19 CLHC1 WDFY2 PCIF1 CCDC102A AKNA KCTD9 RBM39 BBC3 DUSP4 UBASH3A CRADD CD46 SEC14L1 TUBB4B SOCS3 C1orf174 PELI2 PER1 ELAPOR2 RBBP7 TRMO FAM117B JPH2 LPIN1 UQCC2 FAR1 MPC2 EIF3J PITPNB POLG CDS2 PBX3 CDC14B PLXNA1 SWAP70 ZNF487 DCK SQLE ZNF837 RAB28 NOLC1 TTLL10 PPIA TMEM154 AASDHPPT CXXC1 ZNF296 HDAC4 PRMT3 HERPUD1 FADS3 ZBTB12 TFB1M BRI3 PCBP1 BICD2 SLC39A13 MIS12 KLF3 RHOG ZNF287 PPP1R9B FMNL1 RHOT2 MTMR6 DCAF15 KMT2A SOCS5 TRAM2 ATXN1 ZNRF2 TPGS1 SLC2A12 WEE1 CBLN3 CKAP4 EFHC1 PTPN4 SWSAP1 PSD2 PARP1 TADA1 RTP5 PRSS38 CCDC107 GPR157 TC2N VKORC1L1 SHARPIN CD80 CNOT1 CDC73 MRPS18B PRSS16 HPDL ZNF48 VRK2 PPIB USP22 INPP5F SLC6A9 NAB1 PINK1 BLK HHEX TMEM130 VSIG10L EIF2AK3 JUN CDKN1A SLC25A45 IVNS1ABP FDXR RBM38 ABTB2 VPS35 EXTL3 MAP2K3 SERF2 STARD9 HSPA8 NSD1 KHDRBS1 CTCF GRB7 TSTD2 RPS6KA5 IFT27 LYPLA1 CTBP1 CRYBG2 TMEM18 MLST8 GATAD2B EOLA1 CCNT2 SLC66A3 MAX RAB14 ZNF652 ZBTB18 NPHP3 FOXN2 EBAG9 OGA ZNF783 PJA2 CEP95 KLF13 COX18 CD82 C2orf42 ZDHHC19 FBXO33 JUND ST14 PCNX3 ARL4A RASA2 TBL1XR1 SLC20A1 HIBADH MGA SEC11C LMO4 MELK POU2F2 KDM8 CALM1 BCL2L11 CCDC12 GOLGA7 TLE1 EIF4G2 POU3F1 PPP1CB FGGY RPS16 PHRF1 FLOT1 DENND11 LRRC8B CCAR1 STIM2 SCAPER ZNF80 RAB39A RPS6KA1 GSG1 PPP2R2A RXRB ACTB CD24 FKBP5 DESI2 AEBP2 SMARCE1 TRIM69 ZNF7 RXRA TPCN1 ROM1 STN1 NBPF1 GNG7 GPR146 STK17A SLC35E4 E2F5 TM2D3 USP42 NFIA ARPC5 ANK1 QTGAL POLE4 SPAST MMS19 STRBP KCNK12 ABHD5 SLC4A7 KDM3A TMEM143 NPBWR2 BTG2 RBM15 RALGDS AGTPBP1 LNPEP KLF12 SNRPA NR4A3 DTNB SCYL1 VPS35L ADRB2 ARL6IP5 MDC1 ARHGAP31 IBA57 NR3C2 SCAF11 MYO9A SRCAP RHOA PMPCB CKS1B NUDCD2 MPP7 JADE2 GABARAP DCAF11 HIF1A PRSS2 IDUA ZBTB37 ZBTB24 DMXL1 KMT2C DRC3 FBXO42 PPIF TOX4 SGCD SIK3 RAB6A SPG21 PEAK1 COQ8A KCNQ1 HSPH1 HNRNPH1 ETS1 WNT7B CARD19 RAI1 QTMAN PPP2CA CYB561D1 ASB7 IFT25 GOLGA2 LSM4 NEO1 TTC23L TRPV3 PHF3 FOXO1 UCP2 DENND4A HLX PTMA AP2A1 EBI3 SWT1 PPP2R3B FBXO45 PAIP2B NFATC2 LRRC27 GKAP1 KLF6 LITAFD GNB2 NR3C1 ZNF644 HDGFL2 ABI1 LARP7 RPS6KA2 JAM3 TOMM20 TRAF3 NFKB2 SASH1 SLC17A9 TPR CAPRIN2 PHF1 KCNJ18 CD44 USP3 KDM4B PIP4K2B ATP5MC1 AMPD3 PLK2 MFN2 WIPI1 ZNF335 METTL13 FOXO3 SMG1 RSBN1 MTHFS SLTM FANK1 SLC25A29 TIGIT HLA-DMA REXO1 UPP1 AGBL5 GUK1 PNMA2 CA5B DDHD2 ATP9B LGMN SP1 GPBP1 SIAH2 SPIDR WRNIP1 SYDE2 USP25 MARK2 MTCL1 DUSP22 RNF227 H2AC25 EPC2 DRC8 SPSB2 MTFP1 BRD2 CHST10 FOS PHF10 MGME1 COQ10A HRK IMMP2L HOOK1 INTS6 MCM5 STK40 DUSP28 EZR NHEJ1 TMEM150A SIK1 POU2AF1 ZNF706 SNAPC2 MON2 COX20 BTG1 YPEL5 MZF1 TUT4 SYNCRIP GPC1 TMEM170B MAP3K21 RASGRP2 STRN CDH1 MAP3K8 ECE1 BHLHE41 ARRDC3 HNRNPU MEPCE SLC35A4 UBE4B STARD13 SLC6A6 RPS11 SETBP1 MOB3A HLA-F PIP4P1 SPAG6 NRBP2 STK35 TARBP1 CHD6 USP12 PCGF5 CACUL1 CASZ1 ANGPTL6 AKIRIN2 CYRIA SVBP LMBR1L ZNF771 HMGN4 HEXIM1 HDGF VDAC2 CROCC DUSP10 GALC HECTD2 RCN2 RAP1GDS1 EIF2A OR10P1 PCF11 LEPR HNRNPC TADA2B SPATA32 HMOX1 CBFB OTUD1 DNM2 SDC3 PCNX4 MAP2K7 LHPP GATAD2A PLEC TPCN2 CD164 KIF2A SF1 PGD NQO2 NR4A2 FUS TNFAIP8 BCLAF1 B9D1 GGPS1 TBCA ZNF555 TNK1 CIRBP TNRC6B VCPIP1 NEDD4L ZNF33A ACADVL TSPAN14 EXOSC5 NAPA TWSG1 STT3B CMIP UCKL1 SESN3 KRAS RIPOR1 EHD1 AIM2 KCTD7 LIAT1 GPCPD1 AFF4 CASP8 RBX1 RSRC2 IZUMO4 CBX5 IFFO2 DGCR6L PLPP1 CCDC85C STT3A COX14 ECI2 MOB1A SIX5 ENHO TAF15 CD74 PPP3CA HLA-DRB1 ZNF143 ZNRD2 INPP5D PHF13 NUDT2 ILF3 APOLD1 CHD2 CDK19 SNX3 STAT3 SIPA1L3 GAP43 ARPC3 NOC4L VARS1 ATP2B1 PHF20 G3BP1 EMILIN2 INTS10 UPF2 TSSC4 RALGPS1 RAPGEF6 ZCCHC24 AFG3L2 DAPK2 DDX18 RAPGEF1 KCTD6 RNF139 PIGP P4HB NUP210 GNPTAB SASH3 RMDN2 LFNG TMEM259 EML6 WHRN EIF1 NTMT1 ANKRD9 DIABLO MORC3 STK25 HMGA1 PRRC2A LIAS RGS2 LLGL2 WSB1 COTL1 ZNF217 SIDT2 MYO9B UCP3 PTPN12 YWHAZ UNK POMT2 HCK MED13L MYL9 RAP2A TP53BP2 KDM2A FUT8 CREM SIVA1 HRAS EEIG1 VWA3B CSNK1G2 UBE2R2 DAP FLNA MIER1 MICAL3 CNOT3 MTMR4 R3HDM4 SLC16A4 GMPR KMT2E TMEM59 H3-3B C11orf52 SUCO NUAK2 LRRC37A3 ANGPTL2 MLH1 CASP9 RAB40C RHOQ NFKBIA MROH6 RSU1 VPS26A SPEN ADAMDEC1 PDIA4 ZFP36L1 ZBED5 CNOT6L WNK1 UBE2L5 AMZ2 TLR9 ADORA2A SWI5 PBX4 KANSL1 RAP1B KIFC2 EP300 SLC48A1 SELENOF NMT2 LPP TMEM156 CDK5RAP1 ZCWPW1 SMG7 FAAP20 PPP1R13B GNE METTL21A ARID1B CXCR4 SLC43A2 MKNK2 LSG1 CAND1 CC2D1B IFI6 CD55 FKBP2 ZBTB17 ACTR10 PER3 DHX35 ZNF70 CCDC6 KATNB1 RABEP2 SMPD2 RBM23 CDYL ANKRD12 FAM20B CYP11A1 CNOT9 NAA50 TMSB10 B3GLCT PURA WAC KANK1 NAA40 KLHL32 PDE7A KRI1 MXI1 NADK2 ADD3 CRELD2 JARID2 ADIRF VPS26C RPS24 MNT CLDND2 ARHGEF3 SUPT3H ZNF395 DICER1 KAT7 KAT6A STRIP2 CCSAP BMP8B BIRC3 TUBB HNRNPUL1 CLSTN1 ZNF787 CTBS

Column: NIHMS1928283-supplement-3.xls-1241_NF-kB_Activation_2-DAP-linked_genes
Caption: cluster-resolved DAPs, cis-linked genes, and GO enrichment from DAP-linked gene predictions are provided in **supplemental information**
Genes (138): TERB2 PPM1M ERCC4 PROS1 DPF3 SCNN1B PDE4B ARHGAP23 NCOR2 DYNLRB2 ACYP2 LAMP3 GPR132 FBXL19 BBC3 PROK2 NFE2L3 HMG20B VKORC1L1 SERPINB6 CX3CL1 BOD1L2 FRMPD2 BHLHE23 RIN1 TP73 NT5C1A NKRF DUSP16 RAB35 BHLHE40 MAPK13 SH3BP5 GRIN1 RGS3 APLP1 MRPS10 TET2 EGFR FLI1 TNFRSF8 CCL22 MAN1C1 MRC2 GADD45B HIC1 TSPOAP1 GPR25 PLPP2 HIVEP2 RNF152 PCMTD2 C1orf174 S1PR1 SCARB1 SERTAD2 TERT CACNA1D KMT2B PTAFR ADAP1 TLCD2 ANKRD46 CD300LB FBXO42 FKBP2 INPP5A TMEM130 RNLS VCPKMT GTSF1L MGARP SCAMP2 TNFRSF10A PRDM10 DOCK2 GIPR RAB27A MSI2 IRF2BP2 CXCR6 MINDY4 CIBAR2 SCUBE2 GPR15 CLINT1 ZPBP2 MSX1 EFCAB9 FBH1 WDR18 FBXL14 CD248 CADM1 TMEM268 IL2RB SGMS1 IL10 SLC38A8 ELOA LMTK3 RFC3 STAT4 CORO7 TMBIM6 MAP4K1 GALNT2 CNKSR3 ID2 DUSP2 CHMP6 PIM3 LMO4 PREP EXOC3 PTTG2 CELF5 ADTRP TOMM20 PPARGC1B PDCD4 IL12B CHD7 BUB3 HMGN2 AKAP11 AGTR2 TNP1 INTS7 OXER1 SOX9 KLHL42 TLNRD1 KLHL6 ILRUN GNG7 CUL1 ODF1
